Source: Rummagene, which extracts columns of genes from supplementary tables. Genes are given as human symbols even where the study used another organism, and not in the table's order.

Genes (7): MRPL46, CCDC175, SLC25A34, CLEC1A, MED6, NUP210, CD300A
Column: 12967_2025_Article_6646.nxml-Table_2-Datasets

Genes (8): HLA-DQA1, NBN, SCGB3A1, BPIFA1, ACKR3, NFKBIZ, IFI44, IL1RAP
Column: 12967_2025_Article_6646.nxml-Table_2-Unnamed_3

Paper: PMC12265268
